Paper: PMC8376646
Source: Rummagene, which extracts columns of genes from supplementary tables. Genes are given as human symbols even where the study used another organism, and not in the table's order.

Column: 41388_2021_1912_MOESM2_ESM.docx-0-Antibody
Caption: genes. A list of oligonucleotides used during this study can be found in Table **S2**  Table S2
Genes (8): GAPDH AMIGO2 RPS13 TBP PKM MAGEA3 SOX10 SFPQ
